Paper: PMC9046244
Gene lists read by software from the paper's tables and supplementary files (Rummagene). Names were converted to human gene symbols, whatever the organism studied; row order is not kept.

Column: main.nxml--Gene
Caption: 29 genes (7 up regulated, 22 down regulated) significantly altered uniquely in CEACAM7+ colonocytes (**Table 3**)  Significant (P Adjusted < .05) Differentially Expressed Genes in CD Compared With NIBD That Are Specific to CEACAM7+ ColonocytesLGALS1AQP8IL32AK1CFDP1PPP1R14ANQO1RHOCCA4DIO3OSCDKN2B-AS1OAZ1S100A13FTH1HSPB1SCNN1BNBL1SPINT1-AS1JUNDGUCA2ACELA3BGUCA2BREG1AMT-ND2RPS6RPL23RPS7RPL10AFDPS
Genes (26): AK1, AQP8, CA4, CELA3B, CFDP1, FDPS, FTH1, GUCA2A, GUCA2B, HSPB1, IL32, JUND, LGALS1, MT-ND2, NBL1, NQO1, OAZ1, PPP1R14A, REG1A, RHOC, RPL10A, RPL23, RPS6, RPS7, S100A13, SCNN1B
